Source: Rummagene, which extracts columns of genes from supplementary tables. Genes are given as human symbols even where the study used another organism, and not in the table's order.

Genes (10): GUCY2C, GLS, QPCT, GAA, GGT1, GLYAT, GCG, ITGA2B, GCA, GGCT
Column: 978-1-59745-528-2_Chapter_3.nxml--Triplet_2
Caption: The analysis of the \documentclass[**1**]  \documentclass[12pt]{minimal} \usepackage{amsmath} \usepackage{wasysym} \usepackage{amsfonts} \usepackage{amssymb} \usepackage{amsbsy} \usepackage{mathrsfs} \usepackage{upgreek} \setlength{\oddsidemargin}{-69pt} \begin{document}$$3\prime$$\end{document}-End Triplet FrequenciesGAAGACGAGGATGCAGCCGCGGCTGGAGGCGGGGGTGTAGTCGTGGTT

Paper: PMC7121268
